Gene lists read by software from the paper's tables and supplementary files (Rummagene). Names were converted to human gene symbols, whatever the organism studied; row order is not kept.

Genes (15): RPS28, RPS15, RPS26, RPS18, RPS24, RPS20, RPS19, RPS21, RPS17, RPS29, RPS13, RPS23, RPS27, RPS25, RPS16
Column: MEN-23-190-s001.xlsx-A-Metagenomes_id1
Caption: methylation were used for the bioinformatic analyses performed in this work (Table 1, Appendix **S1**)  Appendix S1  Click here for additional data file

Paper: PMC10087281
